Paper: PMC12468851
Source: Rummagene, which extracts columns of genes from supplementary tables. Genes are given as human symbols even where the study used another organism, and not in the table's order.

Column: cancers-17-03052.nxml-Table_1-Gene_Alterations
Genes (9): TP53 SMAD4 EGFR KRAS IDH1 FGFR2 ERBB2 PIK3CA ARID1A
